Paper: PMC8938679
Source: Rummagene, which extracts columns of genes from supplementary tables. Genes are given as human symbols even where the study used another organism, and not in the table's order.

Column: v1.xml-Table_3-Candidate_Gene
Genes (8): ABCB5, ADAM23, GRIA1, PATJ, PJVK, PRKN, RSAD2, ZBTB46
